Paper: PMC9246272
Gene lists read by software from the paper's tables and supplementary files (Rummagene). Names were converted to human gene symbols, whatever the organism studied; row order is not kept.

Column: fsurg-09-893977.nxml--m7G_signature_gene
Caption: As shown in **Table 2**  Main roles of m7G signature genes in multiple cancersWDR4PMID: 34352206EIF4EPMID: 33783376NCBP1NCBP2NUDT1PMID: 21289483
Genes (5): EIF4E, NCBP1, NCBP2, NUDT1, WDR4

Column: Supplementary_table_4.xlsx-m7G_gene_set-Gene_symbol
Genes (34): AGO2, CYFIP1, CYFIP2, DCP2, DCPS, EIF3D, EIF4A1, EIF4E, EIF4E1B, EIF4E2, EIF4E3, EIF4G3, GEMIN5, IFIT5, LARP1, LSM1, METTL1, NCBP1, NCBP2, NCBP2L, NCBP3, NSUN2, NUDT1, NUDT10, NUDT11, NUDT16, NUDT16L1, NUDT3, NUDT4, NUDT4B, NUDT5, NUDT7, SNUPN, WDR4

Column: Supplementary_table_4.docx-0-METTL1
Genes (6): AGO2, CYFIP1, CYFIP2, DCPS, NSUN2, WDR4

Column: Supplementary_table_4.docx-0-EIF3D
Genes (6): EIF4A1, EIF4E, EIF4E1B, EIF4E2, EIF4E3, EIF4G3

Column: Supplementary_table_4.docx-0-GEMIN5
Genes (6): IFIT5, LARP1, LSM1, NCBP1, NCBP2, NCBP2L

Column: Supplementary_table_4.docx-0-NCBP3
Genes (6): DCP2, NUDT1, NUDT10, NUDT11, NUDT16, SNUPN

Column: Supplementary_table_4.docx-0-NUDT16L1
Genes (5): NUDT3, NUDT4, NUDT4B, NUDT5, NUDT7
